Paper: PMC6594926
Source: Rummagene, which extracts columns of genes from supplementary tables. Genes are given as human symbols even where the study used another organism, and not in the table's order.

Column: 41598_2019_45803_MOESM1_ESM.docx-0-Official_name
Caption: not specific to CV-1 cells as we also observed this in HEK293AD cells (Fig. **S2**)  Supplementary data
Genes (14): NR1H2, NR1H3, NR1H4, NR1I2, NR1I3, PPARA, PPARD, PPARG, RARA, RARB, RARG, THRA, THRB, VDR

Column: 41598_2019_45803_MOESM1_ESM.docx-0-Short_name
Caption: not specific to CV-1 cells as we also observed this in HEK293AD cells (Fig. **S2**)  Supplementary data
Genes (5): NR1H4, NR1I2, PPARA, THRB, VDR
